Paper: PMC7886994
Source: Rummagene, which extracts columns of genes from supplementary tables. Genes are given as human symbols even where the study used another organism, and not in the table's order.

Column: DataSheet_1.docx-0-protein
Caption: multiple roles of complement intrinsic components and associated regulatory factors of are outlined in **Supplementary Tables 1**  Click here for additional data file
Genes (7): C4A C7 C5 C3 C2 C9 C6

Column: DataSheet_1.docx-1-Gene
Caption: multiple roles of complement intrinsic components and associated regulatory factors of are outlined in **Supplementary Tables 1**  Click here for additional data file
Genes (19): CR2 CFI CD93 CPN1 MASP2 CR1 CFH CD209 SERPING1 CD46 MASP1 C5AR2 CLU CD59 C5AR1 CFB CD55 VSIG4 CFHR1

Column: fonc-10-553297.nxml--Gene_markers
Caption: ITGAX, and T cell exhaustion (TIM-3, LAG3, CTLA4, and PD-1) were not statistically significant (**Table 2**)  Correlation analysis between CR3, CR4, C5aR1, CD55 and relate immune genes markers dependently in STAD and COAD via TIMERCD3DCD3ECD2CD86CD115 (CSF1R)CCL2CD68IL10INOS (NOS2)IRF5COX2(PTGS2)CD163VSIG4MS4A4AHLA-DPB1HLA-DQB1HLA-DRAHLA-DPA1BDCA-1(CD1C)BDCA-4(NRP1)CD11c(ITGAX)FOXP3CCR8STAT5BTGFβ (TGFB1)PD-1 (PDCD1)CTLA4LAG3TIM-3(HAVCR2)GZMB
Genes (21): CD68 HLA-DRA CD163 CD2 STAT5B IRF5 CTLA4 CCR8 GZMB HLA-DPA1 FOXP3 HLA-DQB1 CCL2 CD3D CD3E MS4A4A CD86 IL10 VSIG4 LAG3 HLA-DPB1
